Paper: PMC8199989
Gene lists read by software from the paper's tables and supplementary files (Rummagene). Names were converted to human gene symbols, whatever the organism studied; row order is not kept.

Column: ijms-22-06065.nxml--HECT-Type_E3_Ligase
Caption: I/R injury. An overview of HECT-type E3 ligases in I/R injury is summarized in **Table 2**  HECT-type E3 ligase and ischemia reperfusion injury, doxorubicin cardiotoxicity, and arrhythmiaI/R injuryNEDD4-1SMURF2Doxorubicin cardiotoxicityITCHCircular RNA ITCHArrhythmiaNEDD4-2WWP1
Genes (5): ITCH, NEDD4, NEDD4L, SMURF2, WWP1
